Gene lists read by software from the paper's tables and supplementary files (Rummagene). Names were converted to human gene symbols, whatever the organism studied; row order is not kept.

Genes (793): AACS, ABCB1, ABCG1, ABHD16A, ABHD16B, ACADVL, ACAP1, ACKR3, ACMSD, ACOX2, ACTN1, ACVR1, ADAM30, ADAMTS1, ADAMTS8, ADARB1, ADGRG1, ADORA1, AGAP2, AGPAT3, AGXT, AIRE, AK1, AKAP12, AKT3, ALDH1A3, ALDH3A1, ALDOA, ALKAL2, ALOX12B, ALX3, ALX4, AMOTL1, ANAPC2, ANK1, ANKK1, ANKMY1, ANKRD16, ANKRD6, ANKRD63, APP, AQP1, ARAP2, ARFGAP1, ARHGAP23, ARHGAP26, ARHGAP39, ARHGEF28, ARID5A, ARL5C, ASAP2, ASB3, ATF3, ATOSA, ATP11A, ATP1B1, ATP2A1, ATP2B1, ATP2C2, ATXN1, AUTS2, AVP, B4GALNT4, B9D1, BACE1, BACE2, BACH1, BANP, BBS9, BCAR3, BCR, BEND4, BEST1, BFSP2, BGLAP, BLCAP, BMPR1B, BNIP3L, BPIFC, BRF1, BRINP2, BRWD1, BTBD2, BTBD3, C11orf21, C12orf76, C16orf95, C21orf58, C4orf17, C7orf25, CA14, CABCOCO1, CABIN1, CABP4, CADM1, CALCOCO1, CAMK2A, CAMKMT, CAMSAP1, CARS2, CASP10, CATSPERQ, CATSPERT, CBFA2T3, CBX2, CBX7, CCDC102A, CCDC17, CCDC171, CCDC177, CCDC180, CCDC196, CCDC200, CCDC60, CCDC92, CD177, CD248, CD3D, CD5, CDC123, CDC73, CDH1, CDH19, CDK10, CDK12, CELF3, CELSR3, CEP128, CFAP251, CFAP410, CFD, CHAF1B, CHCT1, CHFR, CHID1, CHODL, CHRNA5, CHST13, CIITA, CLDN14, CLIC6, CLIP2, CLIP4, CLN8, CLUL1, CLXN, CMYA5, CNKSR1, CNOT6, CNTN3, COL18A1, COL6A1, COL6A2, COMT, CPLX2, CPT1B, CREB3L1, CRHBP, CRTAM, CSF1, CSF2, CSF3R, CTBP2, CTDP1, CTNNB1, CTNNBIP1, CTRC, CTTNBP2NL, CUX1, CUX2, CYB5D1, CYB5R5, CYP26C1, CYYR1, DAD1, DAG1, DAPL1, DBNDD1, DBNDD2, DENND2B, DIAPH1, DIP2A, DIP2C, DLC1, DLG4, DLGAP2, DLL1, DLL4, DNAAF5, DNAH1, DNAJC14, DNAJC28, DNLZ, DNMT3L, DOCK9, DONSON, DPEP1, DSCAM, DTNA, DUS3L, DUSP1, DYRK1A, DZIP3, E2F6, EFR3A, EIF4E, EIF4G1, EIPR1, ELL3, ELN, EMILIN1, EML1, ENPP2, ENPP7, ENTPD4, EP400, EPHA3, EPHB3, EPS15L1, ERG, ERRFI1, ESRP2, ESRRG, ETS2, ETV6, EVA1C, EXPH5, F12, FAAP20, FAM110A, FANCC, FBLN1, FBXL15, FBXL16, FCHO1, FCRL6, FGGY, FIGN, FKBP4, FLI1, FLT1, FLT3, FLT4, FNBP1L, FOXH1, FOXK1, FOXN3, FRMD3, FRMD4B, FSCN2, FTCD, GABBR1, GABRB1, GALNT16, GALNT2, GARIN4, GATA2, GATB, GBX2, GCSAML, GET1, GFOD1, GHRL, GLI2, GLI4, GNAO1, GNAS, GNG13, GOLGA3, GP6, GPAA1, GPR35, GPR45, GRAMD1A, GRB7, GREM2, GRIK1, GRIP1, GRK5, GRM1, GSE1, GTF2IRD1, HDAC4, HDAC7, HDAC9, HELT, HES1, HIPK3, HIVEP3, HLA-B, HLA-DMA, HLA-DMB, HLA-DPA1, HLA-DPB1, HLA-DRA, HLCS, HMGA2, HMGN1, HOXA2, HOXA4, HOXB3, HOXB5, HOXC6, HSF2BP, HTRA4, HUNK, IFITM1, IFNGR2, IFT140, IGSF5, IL10RB, IL17C, IL17RE, IL1A, IL3, INPP5A, IRX2, ITGB2, ITIH1, ITSN2, JAM2, JARID2, JCAD, KATNAL2, KATNIP, KAZALD1, KCNA3, KCNAB3, KCNE2, KCNH2, KCNJ15, KCNK3, KCNK7, KCNMA1, KCTD1, KCTD11, KDM2B, KHDRBS3, KIAA0232, KIF26A, KIFC2, KIFC3, KIT, KLF16, KLF7, KLHDC7B, KLHL21, KMT2C, KRTAP12-2, KRTAP13-3, KRTAP23-1, KRTAP5-9, KRTAP8-1, KRTCAP3, LARGE2, LARP4B, LCA5L, LDLRAD2, LEFTY1, LETM1, LFNG, LGALS1, LHX1, LHX6, LMF1, LNPEP, LOXL1, LPAR1, LRP11, LRRC24, LRRC26, LRRC4C, LRRK1, LSM4, LTK, LY6G5C, LYPLA2, MAD1L1, MAMDC4, MAP1A, MAP3K9, MAP4K1, MAPK14, MAPK15, MAPK8, MARCKS, MAST4, MCC, MCF2L, MCM3AP, MCMBP, MDGA1, MED13L, MED18, MED27, MEIS1, MEOX1, METAP1D, METTL22, MFAP4, MFSD2B, MGMT, MIB2, MICAL3, MISO1, MKI67, MLF2, MLLT3, MLNR, MNMIP1, MRAP, MRM1, MROH1, MROH7, MRPL23, MRPS5, MSI2, MSRB3, MSX1, MTLN, MUCL3, MX2, MXRA8, MYCBPAP, MYH10, MYH9, MYO10, MYO19, MYO1A, MYO1E, MYO7B, MYOM1, MYORG, NAALAD2, NADK, NCAM1, NCOR2, NCR2, NDE1, NDRG1, NECTIN1, NEIL1, NFIC, NKPD1, NKX2-6, NME3, NOL10, NOTCH4, NOTUM, NOXO1, NPEPL1, NR4A2, NRN1, NRP2, NRXN1, NTM, NTMT2, OCA2, ODC1, OLIG1, OPCML, OPRL1, OR2B11, OR4E2, PABPN1, PADI4, PAG1, PALD1, PAOX, PBX1, PCBP3, PCCA, PCDH1, PCID2, PCNT, PDE10A, PDE1A, PDE9A, PEX14, PFN3, PGBD5, PGM1, PHB1, PHC1, PHF21A, PIK3C2B, PIMREG, PIP5K1C, PISD, PITPNM2, PITPNM3, PKD1, PKNOX1, PLCG2, PLCH2, PLEKHA7, PLXND1, PMS1, POFUT2, PPARGC1A, PPM1F, PPP1R13L, PPP1R3E, PRAP1, PRDM11, PRDM15, PRDM16, PRDM8, PREX1, PRICKLE2, PRKAG2, PRKCH, PRMT2, PROM1, PROM2, PROSER2, PRR5, PRSS16, PRSS36, PRX, PSMB9, PSMG1, PTCH1, PTCHD3, PTGDR2, PTGFRN, PTPN14, PTPN6, PTPRF, PTPRS, PWWP2B, PWWP3A, PXDN, PXN, PYDC1, PYM1, QKI, R3HDM4, RAB11FIP3, RAB37, RAB3C, RABGAP1L, RADIL, RAI1, RANBP3, RANBP3L, RAP1GAP, RAP1GAP2, RASGEF1A, RASGRF2, RASSF9, RBFOX2, RBM47, RCAN1, REC8, RFTN1, RFX5, RGS12, RGS20, RGS3, RHBDL1, RIIAD1, RIMBP2, RIPK4, RIPPLY3, RNF11, RNF112, RNF214, RREB1, RSPH1, RSPH6A, RTN2, RTN4RL1, RTP4, RUFY4, RUNX1, SALL2, SASH1, SCARF2, SCART1, SCG5, SCUBE1, SDC1, SDR42E1, SEL1L, SEMA4B, SESN3, SETD1B, SETD3, SETD4, SGSM3, SH2D7, SH3BGR, SH3PXD2A, SH3PXD2B, SH3RF3, SHANK2, SIK1, SIM2, SIX3, SLC12A4, SLC12A8, SLC16A10, SLC16A3, SLC19A1, SLC19A2, SLC22A17, SLC25A2, SLC2A14, SLC34A1, SLC35F1, SLC35G2, SLC36A4, SLC37A1, SLC39A4, SLC44A4, SLC47A2, SLC52A3, SLC5A11, SLC5A2, SLC6A17, SLC7A5, SLC9A3, SLX4, SLX9, SMAD3, SMG6, SNAI2, SNED1, SNX29, SNX9, SOD1, SOD3, SORBS1, SORCS1, SORL1, SOX6, SP6, SPATA31G1, SPG7, SPHK2, SPRED3, SPRY2, SPSB1, SPTBN2, SRARP, SRC, SRGAP3, SRMS, SSH1, SSR3, ST6GALNAC4, ST6GALNAC6, STAB1, STK11IP, STK24, STPG4, STRA6, STUB1, SUCLG2, SUFU, SUMO3, SWSAP1, SYNGR1, SYNJ2, SYNPO, TAF1B, TAL1, TANC1, TANGO6, TBC1D19, TBCD, TCEA2, TCF12, TCF7, TEAD4, TECPR2, TEF, TEK, TENT5A, TESMIN, TET1, TEX14, TFAP2E, TFF1, TFF2, TFF3, TFR2, TGFBI, THBS3, TIAM1, TLX1, TMCO4, TMEM121, TMEM131, TMEM184B, TMEM190, TMEM200A, TMEM202, TMEM273, TMEM50B, TMEM63A, TMPRSS2, TMPRSS3, TNF, TNFRSF8, TNNT3, TNRC6B, TNXB, TOM1, TOM1L2, TOMM20, TOP2A, TP53I13, TP53I3, TPCN2, TPM2, TPM3, TRAPPC10, TRERF1, TRIB1, TRIM14, TRIM26, TRIM44, TRIM58, TRIM72, TRPM2, TSC2, TSC22D1, TSC22D2, TSHZ2, TSPAN8, TSPEAR, TSPOAP1, TTC24, TTYH2, TUBA1C, TVP23C-CDRT4, TXK, TYMP, UBAP1L, UBE2J2, UBTF, UCKL1, UNC45A, UPP1, URB1, URI1, USP16, USP25, USP43, VHL, VMP1, VPS13C, VPS9D1, VRK1, VSIG2, WAPL, WARS1, WDR20, WDR4, WFIKKN2, WWTR1, XDH, XKR6, XXYLT1, YPEL3, YPEL4, ZAP70, ZBED8L, ZBTB21, ZBTB22, ZC3H12D, ZC3HC1, ZDHHC14, ZFHX3, ZFP36L2, ZFPM1, ZNF106, ZNF213, ZNF217, ZNF254, ZNF366, ZNF521, ZNF575, ZNF608, ZNF668, ZNF703, ZNF710, ZNF804B, ZNF839, ZNHIT3, ZNRF3
Column: 41467_2021_21064_MOESM11_ESM.xlsx-d_DMRs_excl_high_nRBC_cluster-Unnamed_4
Caption: below zero correspond to hypomethylated CpGs in DS. The genomic inflation factor (λ) was 1.4**7**  Supplementary Data 7

Genes (566): AACS, ABCB1, ABCG1, ACAP1, ACKR3, ACMSD, ACOT7, ACOX2, ACTN1, ADAM30, ADAMTS1, ADGRG1, AGAP2, AGPAT3, AGXT, AIRE, AK1, AKAP12, AKT3, ALDH1A3, ALKAL2, ALOX12B, ALPK2, ALX4, ANAPC2, ANKK1, ANKMY1, ANKRD11, ANKRD63, APP, ARFGAP1, ARHGEF15, ARHGEF28, ARID5A, ARSJ, ASB13, ASB3, ATG16L2, ATOSA, ATP1B1, ATP2B1, ATP2C2, ATXN1, AUTS2, B4GALNT4, BACE1, BACH1, BANK1, BANP, BEND4, BGLAP, BMPR1B, BNIP3L, BPIFC, BRWD1, BTBD2, C11orf21, C16orf95, C1QL3, C1QTNF3, C21orf58, C4orf17, CA14, CABYR, CALCOCO1, CAMKMT, CARD9, CASP10, CATSPERQ, CATSPERT, CCDC102A, CCDC166, CCDC17, CCDC171, CCDC177, CCDC180, CCDC200, CCDC60, CCR6, CD177, CD248, CD300E, CD7, CDK12, CDX1, CELF3, CELSR3, CERCAM, CFAP410, CFAP44, CFD, CHCT1, CHFR, CHID1, CHRNA5, CIITA, CLDN14, CLMN, CLUL1, CLXN, CMYA5, CNOT6, CNTN3, COL18A1, COL6A2, COMT, CPLX2, CPO, CPT1B, CRTAM, CRYZL1, CSF1, CSF2, CTBP2, CTNNBIP1, CTRC, CTSC, CTTNBP2NL, CUX2, CX3CR1, CYB5R5, CYP26C1, CYYR1, DACT2, DAPL1, DBF4B, DBNDD2, DIAPH1, DIP2A, DLC1, DLL1, DLL4, DNAAF5, DNAH1, DNAJC14, DNAJC28, DNASE1, DNASE1L2, DOCK9, DONSON, DPEP1, DTNA, DUSP1, DZIP3, E2F6, EFR3A, EIF4G1, ELN, EMILIN1, EML1, ENPP7, ENTPD4, ERG, ERRFI1, ESRRG, ETFBKMT, ETS2, ETV6, EVX1, EXPH5, F12, FAM219A, FAM222A, FAM229A, FAM241A, FAM3B, FANCC, FBLN1, FBXL15, FCHO1, FCRL6, FGGY, FKBP4, FLI1, FLT1, FLT3, FLT4, FNBP1L, FOXH1, FRAT1, FRMD4B, FTCD, GABBR1, GALNT16, GALNT2, GALNTL5, GATA2, GATB, GET1, GFOD1, GHRL, GLI2, GLI4, GNA12, GNAS, GNG13, GOLGA3, GPAA1, GPR78, GRAMD1A, GREM2, GRIP1, GRK5, GRM1, GSN, GSTO1, GUCY2D, HCLS1, HDAC7, HDAC9, HES1, HEXD, HIVEP2, HJV, HK3, HLA-DMA, HLA-DMB, HLA-DPA1, HLA-DPB1, HLA-DRA, HLCS, HMHB1, HOXA2, HOXA4, HOXC6, HSF2BP, HTRA4, IFITM1, IFNGR2, IFT140, IL10RB, IL17C, IL17RE, IL1A, IL27, IL3, IL6, INPP5A, JARID2, KALRN, KCNAB3, KCNJ15, KCNK7, KCTD1, KCTD11, KIAA0232, KIAA0513, KIF26A, KIFC3, KIT, KLF16, KLHDC7B, KRTAP12-2, KRTAP13-1, KRTAP13-3, LARP1, LARP4B, LDLRAD2, LFNG, LMF1, LNPEP, LOXL1, LPAR1, LRP11, LRRK1, LSM4, LSMEM1, LY6G5C, LYPD1, MALT1, MAP1A, MAP3K7CL, MAP3K9, MAPK14, MARCKS, MAST4, MCF2L, MCMBP, MDGA1, MED13L, MED18, MED27, MEOX1, METAP1D, METTL22, MFAP4, MIB2, MLF2, MLNR, MNMIP1, MPIG6B, MRFAP1, MRPL23, MSI2, MTLN, MUCL3, MX2, MXRA8, MYCBPAP, MYO19, MYOM1, MYORG, NADK, NCAM1, NCF4, NCOR2, NDE1, NDRG1, NEIL1, NME3, NOL10, NOTCH4, NOTUM, NOXO1, NPAS3, NPAS4, NPDC1, NRN1, NRP2, NRXN1, NSMCE1, NTHL1, NTM, NTMT2, ODC1, OLFML2A, OPRL1, OR2B11, OR4E2, OSBPL5, P2RX3, PABPN1, PADI4, PAG1, PBX1, PCBP3, PCCA, PCNT, PCSK6, PDE1A, PDE4D, PDE9A, PEX14, PEX16, PFKFB3, PFN3, PGBD5, PGM1, PHB1, PHC1, PHF21A, PIGQ, PKD1, PKM, PKNOX1, PLCG2, PLCH2, PLEKHA7, PLXND1, PODXL2, POFUT2, POR, PPM1F, PPP1R37, PRAP1, PRDM11, PRDM15, PRDM16, PRDM8, PRKAG2, PRKCH, PRKCZ, PROM1, PRR5, PRRT1, PRSS16, PRSS36, PSMG1, PTCH1, PTGDR2, PTGR3, PTPN14, PTPN18, PTPRF, PTPRN2, PTPRS, PXDN, PXMP4, PXN, PYM1, QKI, R3HDM4, RAB3C, RANBP3, RANBP3L, RASGEF1A, RASGRF2, RASGRP4, RASSF9, RBM47, RCAN1, REC8, RGS12, RGS20, RHBDL1, RIIAD1, RIPK4, RIPPLY3, RNF11, RNF112, RNH1, RPL13A, RREB1, RSPH6A, RUNX1, RYR1, SALL2, SAMSN1, SASH1, SCART1, SDR42E1, SEL1L, SEPTIN4, SETD3, SH3PXD2A, SH3RF3, SHH, SIK1, SLC12A4, SLC16A3, SLC19A1, SLC1A5, SLC25A2, SLC35D2, SLC35F1, SLC35G2, SLC38A10, SLC38A12, SLC44A4, SLC5A2, SLC6A17, SLC7A5, SLC9A3, SLX4, SLX9, SMAD7, SMG6, SND1, SNX8, SOD1, SOD3, SORBS1, SORCS1, SORL1, SP140, SPG7, SPHK2, SPIN1, SPRED3, SPRY2, SRM, SRMS, SSH3, ST18, STAB1, STK11IP, STPG4, SWSAP1, SYNPO, SYTL3, TANC1, TBATA, TBCD, TCEA2, TEF, TENT5B, TESMIN, TET1, TET3, TEX14, TFAP2E, TFEB, TFF1, TFF2, TFF3, TGFBI, THBS3, TIAM1, TLCD1, TLX1, TMCO4, TMEM108, TMEM121, TMEM131, TMEM184B, TMEM190, TMEM200A, TMEM202, TMPRSS3, TNNT3, TNRC6B, TNXB, TOM1, TOM1L2, TOMM20, TOP2A, TPCN2, TPM2, TPM3, TREM2, TRIM10, TRIM14, TRIM26, TRIM44, TRIM58, TRIM7, TRIM72, TRMT44, TSC22D2, TSPEAR, TSPOAP1, TTYH2, TUBA1C, TUBGCP2, TVP23C-CDRT4, TXK, UBAP1L, UBE2J2, UBTF, UNC45A, UPP1, URI1, USP43, VGLL4, VMP1, VPS13C, VPS37B, VPS9D1, VRK1, VSIG2, WAPL, WDR20, WDR4, WFIKKN2, WT1, WWTR1, XDH, XKR6, XRCC3, ZAP70, ZBED8L, ZBTB22, ZC3HC1, ZDHHC14, ZFHX3, ZNF106, ZNF217, ZNF254, ZNF366, ZNF575, ZNF608, ZNF668, ZNF703, ZNF787, ZNF839, ZNRF3
Column: 41467_2021_21064_MOESM11_ESM.xlsx-e_DMRs_excl_GATA1mutation-Unnamed_4
Caption: below zero correspond to hypomethylated CpGs in DS. The genomic inflation factor (λ) was 1.4**7**  Supplementary Data 7

Genes (89): ARID3A, ATF1, ATF3, BACH1, BCL3, BCLAF1, BHLHE40, CBX3, CCNT2, CEBPB, CHD1, CHD2, CTCF, CTCFL, E2F4, E2F6, EGR1, ELF1, ELK1, EP300, ETS1, EZH2, FOS, FOSL1, GABPA, GATA1, GATA2, GTF2B, GTF2F1, HDAC1, HDAC2, HDAC8, HMGN3, IRF1, JUN, JUNB, JUND, KDM5B, MAFF, MAFK, MAX, MAZ, MEF2A, MXI1, MYC, NFE2, NFYA, NFYB, NR2F2, NRF1, PHF8, PML, POLR2A, RAD21, RBBP5, RCOR1, REST, RFX5, SAP30, SETDB1, SIRT6, SIX5, SMARCA4, SMARCB1, SMC3, SP1, SP2, SPI1, SRF, STAT1, STAT2, STAT5A, TAF1, TAF7, TAL1, TBL1XR1, TBP, TEAD4, THAP1, TRIM28, UBTF, USF1, USF2, YY1, ZBTB33, ZBTB7A, ZNF143, ZNF263, ZNF274
Column: 41467_2021_21064_MOESM7_ESM.xlsx-d_TFBS_genomewide-Transcription_factor_binding_sites_TFBS
Caption: significantly underrepresented at gene promoters and CpG islands (Supplementary Fig. 8 and Supplementary Data **3**)  Supplementary Data 3

Genes (35): BHLHE40, CCNT2, CHD1, CTCF, E2F6, EGR1, ELF1, EZH2, GATA2, GTF2F1, HDAC1, HMGN3, IRF1, KDM5B, MAX, MAZ, MYC, NFYA, NFYB, PHF8, POLR2A, RAD21, RBBP5, SAP30, SMC3, STAT5A, TAF1, TAL1, TBP, TEAD4, UBTF, YY1, ZBTB7A, ZNF143, ZNF263
Column: 41467_2021_21064_MOESM7_ESM.xlsx-d_TFBS_chr21-Transcription_factor_binding_sites_TFBS
Caption: significantly underrepresented at gene promoters and CpG islands (Supplementary Fig. 8 and Supplementary Data **3**)  Supplementary Data 3

Paper: PMC7865055 (part 2 of 2)
